Paper: PMC12647889
Source: Rummagene, which extracts columns of genes from supplementary tables. Genes are given as human symbols even where the study used another organism, and not in the table's order.

Column: 41598_2025_25686_MOESM1_ESM.xlsx-Sheet1-Unnamed_1
Genes (27): CD48 TNFSF14 CD40 LGALS9 TNFSF15 LAIR1 TNFRSF9 VTCN1 CD70 CTLA4 CD80 TIGIT CD86 CD28 CD40LG CD274 ICOSLG TNFSF18 ICOS CD276 TNFRSF18 HAVCR2 CD200R1 CD200 TNFSF9 TNFSF4 PDCD1LG2
